Gene lists read by software from the paper's tables and supplementary files (Rummagene). Names were converted to human gene symbols, whatever the organism studied; row order is not kept.

Genes (11): DMD, DSP, LMNA, MYH7, PLN, RBM20, TCAP, TNNI3, TNNT2, TPM1, TTN
Column: 41598_2019_Article_39911.nxml--Patients
Caption: centres in Finland and the Netherlands. All patients fulfilled diagnostic criteria for DCM. Table **1**  Distribution and spectrum of other pathogenic and likely pathogenic variants identified in the cohortGender distribution, n (%)MalesFemalesDiagnostic yield, n (%)Mutation positiveMutation negativeCausative gene, n (%)SarcomericTPM1TCAPTNNT2TNNI3MYH7TTNNon-sarcomericDMDRBM20PLNDSPLMNA

Paper: PMC6412046
